Paper: PMC9677877
Source: Rummagene, which extracts columns of genes from supplementary tables. Genes are given as human symbols even where the study used another organism, and not in the table's order.

Column: peerj-10-14383-s002.xlsx-Complement-related_proteins-Gene_Name
Caption: Results of mass spectrometry for the complement-related proteins in the urine of SLE‘ID’, ‘Accession’, ‘Gene Name’ and ‘Description’, all four are used to describe complement-related proteins. ‘Sig(SLE-A _SLE-S) ’ represents the protein differential expression between the active SLE group and stable SLE group. ‘0’ means no difference, ‘1’ means up-regulated protein expression, and ‘-1’ means down-regulated protein expression ’Ratio(SLE-A_ SLE-S)’ represents fold change of the protein differential expression between the active SLE group and stable SLE group. Columns H to P respectively represent the relative expression of the differentially expressed peptides detected in three replicates of mass spectrometry in SLE patients and normal controls  Click here for additional data file
Genes (16): C3 C4B C5 C6 C7 C8A C8G C9 CFD CFH CLU CR1 MASP2 SERPING1 VSIG4 VTN

Column: peerj-10-14383-s003.xlsx-Complement-related_proteins-Gene_Name
Caption: Results of PRM for the upregulated DEPs in the urine of SLE‘Uniprot-ID’, ‘Peptide’, ‘Protein’ and ‘Gene Name’, all four are used to describe complement-related proteins/ Peptides. ‘M/Z’ represents mass charge ratio of Precursor ion. ‘Sig(SLE-A_SLE-S)’ represents the protein differential expression between the active SLE group and stable SLE group. ‘0’ means no difference, and ‘1’ means up-regulated protein expression. ‘Ratio(SLE-A_SLE-S)’ represents fold change of the protein differential expression between the active SLE group and stable SLE group. Columns I to AR respectively represent the relative expression of the differentially expressed peptides detected by PRM quantitative mass spectrometry in SLE patients and normal controls. The unit of concentration is ng/ml. C7 and VTN were difficult to identified because its peptide spectrum matches (PSM) are lower from DDA database  Click here for additional data file
Genes (6): C3 C4B C5 C8A C8G C9
